Paper: PMC10519979
Source: Rummagene, which extracts columns of genes from supplementary tables. Genes are given as human symbols even where the study used another organism, and not in the table's order.

Column: 41419_2023_6117_MOESM8_ESM.docx-0-Gene; 41419_2023_6117_MOESM8_ESM.docx-0-Gene_1; 41419_2023_6117_MOESM8_ESM.docx-0-Gene_2
Caption: using RNeasy kit from Qiagen according to the manufacturer’s instructions and as previously described [**1**]  Table S1
Genes (17): ALAS1, BDKRB2, CHRNA4, COL5A3, DLG4, EEF1A1, GALNT3, LITAF, NES, NFKBIZ, OLIG2, RAP2A, S100B, SOX2, STMN3, TUBB3, VIM

Column: 41419_2023_6117_MOESM11_ESM.docx-0-Unnamed_0
Caption: the expression of several of these genes, such as NFE2L2, COL5A3 and BDKRB2 for miR-3**4**  Table S4
Genes (9): BDKRB2, COL5A3, F2RL2, LITAF, NFE2L2, NFKBIZ, NTN1, SHISA9, ZFP36
